Paper: PMC13531276
Source: Rummagene, which extracts columns of genes from supplementary tables. Genes are given as human symbols even where the study used another organism, and not in the table's order.

Column: v1.xml-TABLE_2-Nearest_coding_gene
Genes (19): BACH2 D2HGDH GATA3 GLB1 GSDMB HDAC7 HLA-DQA1 IL13 IL33 IL33R IL4R LRRC32 RORA RPS26 SLC22A5 SMAD3 STAT6 TSLP ZBTB10

Column: v1.xml-TABLE_3-Nearest_coding_gene
Genes (11): BACH2 D2HGDH EMSY GATA3 IL33 IL33R RPS26 SMAD3 STAT6 TSLP ZBTB10
